Source: Rummagene, which extracts columns of genes from supplementary tables. Genes are given as human symbols even where the study used another organism, and not in the table's order.

Genes (10): ALX4, FGFR1, FGFR3, CREBBP, GLI3, CD96, SETBP1, NSD1, BMP4, FUZ
Column: main.nxml--Gene
Caption: or likely pathogenic in 14 patients, providing a positive molecular diagnostic rate of 7.7% (**Table 2**)  Summary of causative variations identified in the investigated casesALX4BMP4CD96CREBBPFGFR1FGFR3FUZGLI3NSD1SETBP1

Genes (712): BMP4, ADAMTS17, PIGT, CNTNAP1, DHCR7, COL9A1, ALPL, IRF6, EXT1, UBE3B, EBP, PCNT, MMP9, ANTXR2, NPPC, GLI1, EVC, SBF1, MED12, WNT10B, HOXA11, LMX1B, SMOC1, PIK3R2, MSX1, GALNT3, NEFL, LZTFL1, SHH, IGF2R, TGFB3, HOXD13, RAI1, GNPAT, IFT172, VPS25, SLC29A3, ERCC1, MFRP, PAX8, PRX, ASPN, LAMA5, AXIN2, FOXC1, GNB4, CANT1, MED25, COL1A2, MMP13, B9D2, EXT2, GRHL2, BMP7, FERMT3, ANO5, TMEM38B, ETV4, COG6, TWIST1, TBX1, CDCA7, DHTKD1, DYM, TMEM216, SOX6, ELAVL1, LRP4, VIPAS39, MYH3, HS2ST1, PKD1, HCCS, GREM1, NSD1, BRIP1, LTBP2, GPX4, CA2, CDKN1C, GALNS, ACOX1, TGFB1, PAX1, CREB3L1, ERF, RPL5, SERPINH1, CFAP418, TBC1D32, CTSA, IDH2, KARS1, ACP5, ANO6, RDH10, IDS, POLR1C, BBS10, DHCR24, LHX3, DYNC2H1, MTMR2, IFITM5, PDE3A, FGFR2, POC1A, COX7B, SOX9, CHRNG, TRAPPC2, PTCH2, HOXD10, ORC4, TRPS1, CPLX1, CHD7, AGA, RAPSN, CYP26B1, INTU, ABCA12, NOS3, STRA6, PCYT1A, SHOX, ADAMTS9, TNNT3, ROR2, PYCR1, FZD2, TCF7L1, FANCE, KIF3A, TP63, JAG2, FANCG, FSTL1, SBF2, UBE2T, RAB34, PDE6D, PIK3CA, FREM1, KAT6B, IFT54, TMEM138, DDR2, P4HB, DLX3, IFT122, SMAD4, SCLT1, RPGRIP1L, CEP290, ROBO3, FAH, ACVR1, CUL7, GAS1, FBN2, BHLHA9, ARSL, SALL4, BBS7, EZH2, MKS1, AKT1, TCTN2, XRCC4, FKBP10, DKK1, PLS3, HOXD11, DVL1, CHST3, RAB23, GRIP1, NKX2-6, EDIL3, NSMCE2, KDM6A, SETD2, CCDC8, TGFB2, MAN2B1, GJA5, TMEM67, SEC24D, SUFU, NSD2, ARHGEF10, BMS1, RECQL4, CDC45, DZIP1L, B9D1, TTC21B, RSPO2, EIF2AK3, DYRK1A, TBX15, COL11A1, TYROBP, BMP2, RIN2, LFNG, FLNB, TCF7, BCOR, MEOX1, MBD4, NDRG1, TBXAS1, PDZK1, EFNB1, FBLN5, P3H1, NSDHL, PRKAR1A, TMEM98, COG1, FANCD2, LETM1, KIAA0586, DYNC2I1, ALX1, TBX22, IFT25, CC2D2A, PDGFRB, WDR19, GDF11, TBX4, MEOX2, GLB1, EVX2, HSPG2, SFRP2, TREM2, CASR, TIMM8A, TCTN3, BMP1, DMP1, FANCL, SEMA3E, SOX2, PTHLH, PIP5K1C, B3GALT6, SLC5A1, VAPB, MATN3, NPHP3, LPIN2, DLX6, ARHGAP31, PAX9, ORC6, GNPTAB, FUCA2, ZEB1, RBM8A, FOXE1, GNS, XYLT1, IFT140, MAP3K20, GLE1, EDA, PLEKHG5, SMARCA4, FANCM, TCTN1, FLNA, NIPBL, LMBR1, HPGD, BRCA2, SPRY4, BMPR1A, PORCN, MYBPC1, PGM3, MSX2, BBS4, KIF22, TCF12, SEC23A, SOST, MESP2, LHX4, COL9A2, PRRX1, ETV5, CTNNB1, BICD2, PAPSS2, CENPF, SETX, HSPB1, TRIP11, FURIN, MAN2C1, ALX4, DNASE1L2, DLX5, GJB1, MEGF8, AMER1, HIVEP3, FIGN, COMP, HOXA13, CHSY1, RPS19, ADAMTSL2, WNT5A, EP300, GDF5, XYLT2, PMP22, CCP110, SMG9, HSPB8, MMP2, DACH1, MNX1, CPLANE2, SMAD3, CHUK, DACT1, PHOX2A, FGF9, EGR2, SMC1A, TBX5, MYO10, BSCL2, TULP3, SMO, IGF2, TBCE, FBN1, DPH1, L3MBTL3, PROP1, MAP4K4, ZBTB42, RIPK4, CDC6, OBSL1, IFT88, PAX3, OTC, CKAP2L, CDK20, ESCO2, WNT10A, RPL11, PRRX2, PKDCC, COLEC11, PROM1, SNX10, RAD21, SIX6, MFN2, CCND2, HGSNAT, GATA4, MYCN, SERPINF1, MPZ, FHL1, NKX3-2, DISP1, POLR1D, CDT1, PAM16, SLC12A6, BBS12, OFD1, FANCI, CCDC28B, GAD1, GDF3, RPS6KA3, ZBTB16, ASCC2, LRSAM1, FRAS1, RBBP8, KREMEN1, CEP41, LIFR, FANCA, INPP5E, PHF6, NDUFB11, GDAP1, PCSK5, CRIM1, DYNC1H1, SFRP1, TMCO1, WNT3, BBS5, TWIST2, NF1, MIB1, CLCN7, CREBBP, LRP5, ITGA3, ALKBH1, RSPRY1, HOXD9, B4GALT7, ZSWIM6, MYOZ1, PTPN11, TMEM107, HPD, IFT80, HINT1, HSPB3, SP6, NUBP1, COL10A1, MYH8, GJA1, GNAS, TBX3, SLCO5A1, SALL1, WDR35, SLC34A3, BBS1, PLEKHM1, TRIM2, COLEC10, CTBP1, PITX1, WDPCP, MSTN, CFL2, TTBK2, SNRPB, GPC6, CHRND, BPNT2, BBS2, IDH1, GLI3, FGFR3, SLC35A3, PTCH1, CLCN5, EIF4A3, ADAMTS5, IFT81, IHH, COL11A2, CPLANE1, GUSB, IL11RA, CSPP1, PDE4D, ALDH1A2, FGF10, ARL6, EN1, IFT27, SGSH, PLK4, TMEM237, COL1A1, POP1, CPAP, ADAMTS20, TMEM231, SBDS, QSOX1, SLC17A5, SETBP1, BCLAF1, CHN1, AMPD3, SUMF1, PTK7, ANKH, EPHA7, SC5D, ARSB, FGFRL1, FREM2, PCNA, HYLS1, FGF8, C2CD3, DYNC2I2, PALB2, TNFSF11, ORC1, COL4A3, IQCE, MECOM, PAX2, DAD1, RASGRP2, AARS1, GNPTG, SMARCAD1, GPR161, TNNI2, PUF60, LRP6, RBM10, GATA6, FMN1, CRB2, POU1F1, FUZ, GDF6, BMPER, TCOF1, TFAP2B, PRPS1, DCTN1, TBX2, IKBKG, PLOD2, MKKS, LBR, FIG4, CIBAR1, ATP7A, GJA8, NBN, CILK1, CRTAP, FGD4, TNFRSF11A, SCARF2, MGP, EFTUD2, DOCK6, TPM2, TRPV4, DNAJC24, FRZB, ADAMTS10, PPIB, SDCCAG8, TBX18, GLI2, ARL13B, FUCA1, ASPH, DHODH, KREMEN2, SH3TC2, ITGA6, CDH3, CEP164, FAM20C, TM7SF2, NFIX, RUNX2, SP7, IFT43, GRIP2, ZMPSTE24, NEK1, RAD51C, CTSK, CEP120, NAGLU, IFT57, WNT7A, PLOD3, RARA, HSF2BP, FGF18, AGPS, CHST14, ERBB3, CRABP2, PHF8, NEU1, TBX6, NPR2, PTH1R, GPC3, APAF1, TCIRG1, MAFB, BBIP1, THPO, RPL24, TTC8, EVC2, FBXW4, REEP1, VPS33B, SKI, CDC42, MASP1, NTRK1, HESX1, HES7, TGFBR1, FGFR1, FBLN1, PEX7, GORAB, DLL3, TRIM32, PDGFRA, DNMT3B, FANCC, NOTCH2, EIF3C, TFG, CRABP1, DNM2, EOGT, FANCF, NKX2-5, GLIS1, RPL38, OTX2, BMPR1B, PTDSS1, DNAI1, PHEX, IDUA, PRG4, SLC39A13, ENPP1, COL7A1, CD96, WNT6, ATP6V0A2, OSTM1, RAB33B, SH3BP2, ARMC9, SH3PXD2B, FANCB, MANBA, HDAC4, KIF7, HDAC8, FGF23, FAM111A, ZNF141, MMACHC, NIN, TNFRSF11B, POR, HAND2, TRAM2, TFAP2A, LONP1, TGFBR2, GPC4, LMNA, CDON, GAN, INPPL1, UQCC2, ECEL1, SMC3, SLC26A2, BCL2L11, GLCE, FGF4, SF3B4, RBPJ, NOG, DDX59, MIPOL1, SMARCAL1, MBTPS2, SFN, HOXD12, LITAF, LEMD3, SMN1, ACD, ZFP57, SULF1, ACAN, COL2A1, BBS9, BLM, BRAF, PIGV, SLC35D1, SP8, IL1RN, WNT1, PIEZO2, ANKRD11, CX3CR1, ALX3, COL9A3, IFT56, NLRP3
Column: mmc1.xlsx-S2-Table_S2_Gene_list_of_Skeletal_dysplasia_panel
Caption: Supplementary data 1

Genes (293): FANCG, MECOM, CHST3, CNTNAP1, TTC21B, EVX2, SPRY4, IGF2R, SBDS, ANKRD11, BMP1, ARL13B, DHCR24, PIGV, GNPAT, DHCR7, GLI1, PTCH1, GATA6, CANT1, CHD7, NPR2, CEP290, MASP1, LRSAM1, BMPR1B, SALL1, TCF7L1, SLCO5A1, POLR1C, MAN2B1, FURIN, RIN2, WDR35, TREM2, CUL7, FOXE1, ASPN, TM7SF2, WNT10A, EFTUD2, HDAC4, FBN1, WNT7A, FSTL1, LAMA5, PIGT, SHH, FIG4, EP300, FANCL, FLNA, GLB1, MYH8, SEC24D, MYH3, FANCE, PIEZO2, EXT2, PCNT, TRAM2, PDE4D, LTBP2, DAD1, EVC, PLEKHG5, TMEM67, FANCM, PAX9, LPIN2, COL9A3, COL9A1, TFG, BBS1, BRIP1, COL1A1, ZBTB16, BMP4, KIAA0586, DISP1, BMPR1A, MEGF8, GUSB, DCTN1, ECEL1, GNPTG, SLC12A6, RAD51C, IFT88, BBS9, BSCL2, TCIRG1, MYO10, NOTCH2, DYNC2H1, CYP26B1, DACT1, GDF3, ADAMTSL2, BBS2, ZMPSTE24, SMARCAL1, ANO6, FGD4, CDH3, WDR19, SERPINH1, XYLT2, COL7A1, HSPG2, GNAS, TBX2, SBF1, CLCN5, PAX8, SFRP2, ROR2, PLOD2, IDUA, HOXD13, SLC39A13, LRP4, MBD4, MED12, ANO5, CSPP1, OFD1, GPR161, MMP9, SALL4, AARS1, ERBB3, MFN2, PRG4, IFT56, DNASE1L2, GNPTAB, GRHL2, COL4A3, KIF7, FANCI, HOXD10, MKS1, TBXAS1, FANCD2, ZEB1, NOG, DKK1, MSX1, FUCA2, SOX6, TBX1, ACVR1, CREBBP, COL2A1, NOS3, ROBO3, IDH1, FLNB, IGF2, FMN1, P3H1, LFNG, CD96, TBX6, ANKH, PDGFRA, PTK7, FRAS1, IDS, FUZ, FAH, EXT1, FUCA1, NIPBL, BBS10, KAT6B, BBS5, FBXW4, PMP22, TBX18, PLK4, FERMT3, COL1A2, DHTKD1, SMOC1, PAX3, GNB4, SLC34A3, LRP5, GLI2, ADAMTS20, SLC5A1, CRIM1, DLX6, EVC2, CLCN7, MTMR2, SMARCA4, FGFR1, SGSH, GALNS, CPAP, PDGFRB, POR, SHOX, CC2D2A, PALB2, BLM, FBLN1, INPP5E, WNT6, SH3BP2, ARSL, SETX, CASR, B9D1, NAGLU, WDPCP, SULF1, AGA, NF1, WNT1, PLOD3, C2CD3, ASPH, HPGD, RUNX2, TBX4, CDON, TBX3, CHRND, COL9A2, JAG2, LEMD3, FAM20C, FIGN, COMP, PAX1, ORC6, GORAB, MANBA, ALX4, CEP120, TP63, TNNI2, FREM2, LMBR1, GLI3, AMPD3, GAN, DDR2, DOCK6, ALDH1A2, SETBP1, MGP, TRIM32, ADAMTS5, TBX15, PDE3A, RPGRIP1L, LRP6, DLX5, SLC26A2, LBR, ALX3, BRCA2, PAPSS2, ALPL, ETV4, SLC35A3, RASGRP2, NTRK1, NPHP3, FANCA, OBSL1, COLEC11, HOXD12, IHH, TRPS1, ACP5, ACAN, BBS4, SH3TC2, CHSY1, FGFR3, PRRX2, SOX9, PRKAR1A, NSD1, BHLHA9, INPPL1, FBN2
Column: mmc1.xlsx-S3-Unnamed_7; mmc1.xlsx-S4-Table_S4_Variants_counts_identified_in_181_proband_with_polydactyly
Caption: Supplementary data 1

Genes (203): B9D1, PAX1, HOXD12, ROBO3, EP300, FANCL, PCNT, LAMA5, COL1A1, DAD1, ECEL1, SERPINH1, BBS9, EVX2, PDE4D, FBN2, TBXAS1, RAD51C, SETBP1, PIGT, EFTUD2, SH3BP2, PLEKHG5, TRAM2, COMP, DHCR24, GNPTAB, MGP, LTBP2, HSPG2, FIG4, EXT1, DYNC2H1, SOX6, PMP22, COL9A1, GNPAT, SH3TC2, IGF2R, ALX3, PTK7, WNT7A, MYO10, COL4A3, FGFR1, WDR35, SHH, MYH3, TBX15, CUL7, CEP290, TCIRG1, PLK4, CPAP, IHH, FANCA, PLOD2, TRPS1, FUCA2, MED12, PRKAR1A, DDR2, PRG4, WDR19, AMPD3, BBS5, TREM2, GORAB, MASP1, CASR, GATA6, AARS1, SLC34A3, IDS, BMP4, SBF1, SPRY4, NSD1, TMEM67, TCF7L1, C2CD3, WNT1, CD96, NAGLU, DACT1, CNTNAP1, BRIP1, NPHP3, NPR2, GLI3, LRSAM1, FBN1, KIF7, TBX6, FGD4, PRRX2, OFD1, MEGF8, KAT6B, LFNG, SMARCA4, DOCK6, BMP1, OBSL1, PAX3, MKS1, INPP5E, NOS3, GLB1, P3H1, ANKH, PDGFRA, HOXD10, LRP5, COLEC11, NOG, COL9A2, PTCH1, KIAA0586, FANCD2, ROR2, XYLT2, CDON, IDH1, FGFR3, POR, ADAMTSL2, ALPL, CLCN5, ASPH, PIGV, MANBA, ADAMTS20, SGSH, TM7SF2, COL7A1, SLC26A2, MECOM, PDE3A, LRP4, MBD4, MYH8, PAX8, FMN1, FIGN, CREBBP, GLI2, TRIM32, CANT1, INPPL1, CHRND, SOX9, DNASE1L2, TFG, SLCO5A1, TP63, LBR, GUSB, HPGD, MMP9, WNT6, FLNB, FRAS1, ORC6, ACAN, DCTN1, LEMD3, COL1A2, ZMPSTE24, BRCA2, FAM20C, WNT10A, GNAS, FANCG, POLR1C, NF1, TBX4, IFT88, NOTCH2, RPGRIP1L, ALDH1A2, PLOD3, FOXE1, BBS2, MFN2, ACP5, FREM2, FLNA, COL9A3, GNPTG, FBXW4, ALX4, SHOX, AGA, SMARCAL1, ACVR1, CHD7, JAG2, SETX, GDF3, EVC2, SULF1, FURIN
Column: mmc1.xlsx-S5-Table_S5_Genes_identified_in_PPD1_PPD2_PAPA_PAPB_and_complex_polydactyly_involve_upper_lower_or_right_left_extremity
Caption: Supplementary data 1

Genes (9): PCNT, SPRY4, DISP1, IFT56, MSX1, TBX15, COL9A3, DHTKD1, ARSL
Column: mmc1.xlsx-S5-Unnamed_1
Caption: Supplementary data 1

Genes (121): CHST3, WDPCP, JAG2, SMARCA4, FANCD2, NSD1, NIPBL, HSPG2, FGFR3, BBS5, IDS, WNT1, SOX9, SERPINH1, COL1A2, GLI3, SMARCAL1, FANCA, MAN2B1, ACAN, EVC, GNPTAB, NOS3, FUCA1, OBSL1, SLC39A13, FGFR1, IHH, RPGRIP1L, NPHP3, TBX3, PAX8, GPR161, TBX6, MEGF8, ADAMTSL2, CEP120, CD96, LPIN2, EVX2, MYH8, C2CD3, TMEM67, EFTUD2, CNTNAP1, DHCR7, DOCK6, AMPD3, CC2D2A, CLCN5, WNT7A, TCIRG1, LTBP2, MGP, FAH, SALL4, LBR, COL9A2, ANO5, CSPP1, ROR2, COL4A3, FOXE1, NTRK1, MANBA, ZEB1, FBN2, DLX5, GUSB, CUL7, ERBB3, LRP5, FANCE, CYP26B1, SHOX, TCF7L1, FRAS1, GLI2, PAX9, DCTN1, TNNI2, TRAM2, ALPL, ADAMTS5, LEMD3, MFN2, CRIM1, PRRX2, SBF1, FANCM, DISP1, ADAMTS20, GNB4, CEP290, ASPN, BRIP1, SLC12A6, LAMA5, MTMR2, ZMPSTE24, CHRND, BHLHA9, FUCA2, SETX, MYO10, FGD4, SPRY4, BLM, COMP, SETBP1, PLOD3, MASP1, FLNB, AARS1, LRP6, MYH3, ECEL1, RASGRP2, GALNS, TREM2, DYNC2H1
Column: mmc1.xlsx-S5-Unnamed_2
Caption: Supplementary data 1

Genes (23): MYH3, FBN1, TCIRG1, FLNA, IDH1, PAPSS2, DCTN1, FLNB, ALPL, MFN2, LTBP2, RUNX2, SHOX, TBXAS1, ETV4, MTMR2, ANKRD11, GNPTAB, OBSL1, ALX4, GATA6, RIN2, NOS3
Column: mmc1.xlsx-S5-Unnamed_3
Caption: Supplementary data 1

Genes (25): PTCH1, SHOX, GNPTAB, TM7SF2, BMPR1B, CREBBP, ALPL, GLI3, COL7A1, FGFR3, LRP6, BSCL2, LRP4, EXT2, HSPG2, FIG4, FGD4, PLEKHG5, CRIM1, FLNB, SBF1, NPHP3, TREM2, SLC12A6, BBS1
Column: mmc1.xlsx-S5-Unnamed_4
Caption: Supplementary data 1

Genes (20): FIG4, GLI3, ALX4, NPHP3, ANO6, NAGLU, TCIRG1, FGD4, SBF1, HSPG2, MEGF8, FLNB, BBS1, BSCL2, FGFR3, CREBBP, TREM2, GLI2, ALPL, MYO10
Column: mmc1.xlsx-S5-Unnamed_5
Caption: Supplementary data 1

Genes (5): CD96, EXT2, ANO5, TP63, GRHL2
Column: mmc1.xlsx-S5-Unnamed_6; mmc1.xlsx-S5-Unnamed_20
Caption: Supplementary data 1

Genes (42): SPRY4, COL1A1, FLNB, CHSY1, HSPG2, MYH8, CEP290, FERMT3, SLC26A2, PAX3, GLI1, MYO10, PLEKHG5, SLC35A3, TCF7L1, NPHP3, BBS10, ANKRD11, CREBBP, PTCH1, DCTN1, FLNA, GLI3, FBLN1, PDGFRB, SMARCA4, FANCA, ZBTB16, TBX18, ERBB3, GALNS, BMPR1A, PIGV, COL7A1, BMP4, PRG4, EFTUD2, TBXAS1, SBDS, SOX9, INPPL1, DLX6
Column: mmc1.xlsx-S5-Unnamed_7
Caption: Supplementary data 1

Genes (11): TCIRG1, JAG2, CC2D2A, FANCG, COL1A1, GLI1, COL7A1, HSPG2, WDR19, FLNB, TBX1
Column: mmc1.xlsx-S5-Unnamed_8
Caption: Supplementary data 1

Genes (40): SEC24D, ORC6, MYH3, ADAMTS20, PALB2, GNAS, ANKRD11, NPHP3, CHD7, PAX3, FSTL1, NSD1, CEP120, BBS1, SBDS, FBLN1, CEP290, INPPL1, COL9A3, ARSL, FERMT3, BMPR1A, DCTN1, MYH8, FLNA, TBX2, SPRY4, PIGV, EFTUD2, GAN, CLCN7, TCIRG1, HSPG2, PLEKHG5, COL7A1, CREBBP, OBSL1, IGF2, GLI3, HOXD13
Column: mmc1.xlsx-S5-Unnamed_9
Caption: Supplementary data 1

Genes (22): XYLT2, SALL1, CDH3, LTBP2, TTC21B, SGSH, BMP4, LAMA5, SLC34A3, TBXAS1, FANCI, SEC24D, FUZ, SBF1, CHSY1, MYH8, BBS4, CEP290, JAG2, SBDS, GLI1, DKK1
Column: mmc1.xlsx-S5-Unnamed_10
Caption: Supplementary data 1

Genes (12): COL4A3, KIF7, BMPR1A, JAG2, FERMT3, ANKRD11, EFTUD2, PAX3, CC2D2A, SLC5A1, GLI1, CREBBP
Column: mmc1.xlsx-S5-Unnamed_11
Caption: Supplementary data 1

Genes (10): SBDS, LTBP2, CHSY1, GUSB, COL2A1, IGF2, CLCN7, HDAC4, MYH8, HSPG2
Column: mmc1.xlsx-S5-Unnamed_13; mmc1.xlsx-S5-Unnamed_24
Caption: Supplementary data 1

Genes (7): IGF2, CLCN7, GUSB, HSPG2, LTBP2, COL2A1, HDAC4
Column: mmc1.xlsx-S5-Unnamed_14
Caption: Supplementary data 1

Genes (15): SFRP2, CASR, ARL13B, GLB1, MAN2B1, COL9A2, COL1A2, COL7A1, LRP6, PIEZO2, SMOC1, AARS1, OBSL1, SLC26A2, IDUA
Column: mmc1.xlsx-S5-Unnamed_15; mmc1.xlsx-S5-Unnamed_25; mmc1.xlsx-S5-Unnamed_31
Caption: Supplementary data 1

Genes (241): COL4A3, AGA, SLCO5A1, MEGF8, CEP120, MANBA, ERBB3, CHD7, MTMR2, P3H1, PIGT, NAGLU, PAX1, LTBP2, PAX3, BBS9, PDE3A, CHST3, FIG4, SLC26A2, IHH, ASPN, AMPD3, PDE4D, NOS3, BBS5, MYH8, FLNB, EXT1, TP63, RASGRP2, MYO10, NOG, PMP22, DOCK6, BMP4, NIPBL, ALDH1A2, GLI3, RAD51C, TRAM2, TREM2, SGSH, WNT1, SALL4, PTCH1, GDF3, NPR2, SBF1, FANCA, WNT10A, CHRND, GNAS, ALX4, PRRX2, MGP, CEP290, BMP1, TBX6, PIGV, EVC2, COL9A3, MASP1, LAMA5, ANO5, TBX4, ASPH, CANT1, TMEM67, ADAMTSL2, HOXD12, ACAN, CLCN5, GNPAT, LFNG, WDR35, LRP6, TBXAS1, AARS1, DHCR24, ACP5, ALPL, ROR2, PCNT, SMARCA4, TRPS1, LEMD3, FANCE, ZEB1, NSD1, FGFR3, TBX3, IDH1, DACT1, C2CD3, FMN1, GNPTG, GNPTAB, FUCA2, MFN2, ALX3, NOTCH2, TCF7L1, EVC, MMP9, LRP5, CD96, FBN2, FREM2, CREBBP, NF1, PAX8, FGD4, FAH, LBR, KIAA0586, SETBP1, COL1A1, NTRK1, CRIM1, DDR2, TCIRG1, OFD1, FLNA, KIF7, MKS1, CASR, WNT6, JAG2, PRKAR1A, SLC34A3, CC2D2A, BRCA2, ADAMTS20, SPRY4, ORC6, PRG4, MBD4, MECOM, CUL7, XYLT2, CPAP, MAN2B1, GNB4, TNNI2, FGFR1, PLK4, DNASE1L2, TM7SF2, COMP, POLR1C, PAX9, BLM, IGF2R, SOX6, GPR161, LRSAM1, BHLHA9, CYP26B1, SH3TC2, SULF1, BBS2, GLI2, WDPCP, ECEL1, WNT7A, PLOD3, SLC12A6, INPPL1, CSPP1, COL1A2, IDS, SLC39A13, FANCG, WDR19, GALNS, SHOX, IFT88, TRIM32, FRAS1, DAD1, MED12, FBN1, ZMPSTE24, INPP5E, GLB1, LRP4, EVX2, FUCA1, EP300, DLX5, FANCM, COLEC11, PLEKHG5, MYH3, COL7A1, BRIP1, HPGD, ANKH, SERPINH1, TFG, ROBO3, FURIN, B9D1, GATA6, DISP1, NPHP3, LPIN2, SETX, HSPG2, EFTUD2, SH3BP2, DYNC2H1, PLOD2, KAT6B, FOXE1, DHCR7, DCTN1, FANCD2, FAM20C, COL9A1, GORAB, GUSB, COL9A2, PTK7, SOX9, TBX15, FANCL, FIGN, POR, SMARCAL1, SHH, RPGRIP1L, HOXD10, PDGFRA, OBSL1, CDON, CNTNAP1, ACVR1, FBXW4, ADAMTS5
Column: mmc1.xlsx-S5-Unnamed_17
Caption: Supplementary data 1

Genes (32): PCNT, RIN2, GATA6, IFT56, MTMR2, FLNA, DHTKD1, DISP1, GNPTAB, DCTN1, FLNB, LTBP2, TBXAS1, ARSL, COL9A3, IDH1, MYH3, SHOX, ALX4, TCIRG1, PAPSS2, ANKRD11, ALPL, TBX15, MSX1, ETV4, MFN2, OBSL1, RUNX2, SPRY4, FBN1, NOS3
Column: mmc1.xlsx-S5-Unnamed_18
Caption: Supplementary data 1

Genes (32): ALPL, NAGLU, HSPG2, PLEKHG5, FGFR3, GNPTAB, PTCH1, ANO6, SLC12A6, CRIM1, GLI3, BSCL2, FLNB, MYO10, BBS1, COL7A1, MEGF8, TREM2, BMPR1B, CREBBP, NPHP3, ALX4, FIG4, GLI2, FGD4, LRP6, SBF1, LRP4, TM7SF2, EXT2, SHOX, TCIRG1
Column: mmc1.xlsx-S5-Unnamed_19
Caption: Supplementary data 1

Genes (62): MYO10, FANCA, FLNA, GALNS, GNAS, MYH3, BMPR1A, DLX6, ARSL, COL1A1, BBS1, TCIRG1, GAN, SLC35A3, GLI1, GLI3, SBDS, FSTL1, PRG4, TCF7L1, SLC26A2, PALB2, SOX9, TBXAS1, ERBB3, NSD1, ADAMTS20, CREBBP, CLCN7, BBS10, PLEKHG5, PDGFRB, BMP4, DCTN1, ANKRD11, IGF2, TBX18, FBLN1, TBX2, PIGV, MYH8, CEP290, FLNB, SEC24D, OBSL1, FERMT3, EFTUD2, CHSY1, CHD7, PTCH1, SMARCA4, NPHP3, INPPL1, ORC6, PAX3, COL7A1, HOXD13, HSPG2, COL9A3, ZBTB16, SPRY4, CEP120
Column: mmc1.xlsx-S5-Unnamed_21
Caption: Supplementary data 1

Genes (31): HSPG2, TTC21B, WDR19, CDH3, COL7A1, GLI1, XYLT2, TBX1, LTBP2, CEP290, FUZ, FANCG, JAG2, MYH8, SBDS, SALL1, SLC34A3, SGSH, TCIRG1, TBXAS1, DKK1, SEC24D, SBF1, BMP4, LAMA5, BBS4, CC2D2A, FLNB, CHSY1, COL1A1, FANCI
Column: mmc1.xlsx-S5-Unnamed_22
Caption: Supplementary data 1

Genes (13): FERMT3, JAG2, BMPR1A, ANKRD11, GLI1, SLC5A1, EFTUD2, PAX3, KIF7, COL4A3, CC2D2A, CREBBP, DHTKD1
Column: mmc1.xlsx-S5-Unnamed_23
Caption: Supplementary data 1

Genes (247): MKS1, DDR2, GPR161, GUSB, PDE4D, MECOM, LRP4, EVC2, CANT1, ADAMTS20, GORAB, TBX15, PIGT, BBS1, EXT2, GLI1, ANKH, MAN2B1, PLK4, CD96, GDF3, LRP6, TBXAS1, MED12, PRG4, KIAA0586, IGF2R, LPIN2, NOTCH2, SGSH, FURIN, GNPAT, ASPH, AARS1, FIGN, WNT1, DOCK6, NF1, RAD51C, TBX3, NAGLU, TCF7L1, MTMR2, FUCA2, SETBP1, POR, DHCR7, PAX3, ORC6, INPPL1, BBS2, PAX8, BBS9, CHST3, FGFR3, KAT6B, GNPTAB, NSD1, TBX6, COL9A2, SALL4, FGD4, MASP1, PTK7, FIG4, FAM20C, TM7SF2, HSPG2, GLI3, DLX5, CYP26B1, SLC39A13, ROR2, SLC34A3, CHD7, FBN2, SBF1, C2CD3, RASGRP2, TNNI2, CRIM1, PMP22, TBX4, BBS5, GLI2, NIPBL, BMP1, CHRND, COMP, MBD4, KIF7, ALDH1A2, PLOD2, FBXW4, ZMPSTE24, SPRY4, JAG2, TRAM2, CEP120, PTCH1, TRPS1, IDS, WNT7A, BMP4, GATA6, NOG, CSPP1, LRSAM1, OBSL1, CUL7, LTBP2, COL1A2, IHH, DAD1, ASPN, SMARCA4, RPGRIP1L, LFNG, BHLHA9, LAMA5, DNASE1L2, BRIP1, DHCR24, ERBB3, ROBO3, GLB1, EXT1, EVX2, FANCL, ACVR1, DCTN1, SOX9, FGFR1, MYH3, MFN2, CPAP, DISP1, DYNC2H1, PDE3A, SLCO5A1, IFT88, COL9A3, BRCA2, PIGV, CASR, MEGF8, FANCD2, FMN1, BMPR1B, FANCA, SLC26A2, WDPCP, SHH, FANCM, OFD1, PCNT, FRAS1, ADAMTSL2, CEP290, B9D1, COL9A1, EFTUD2, COLEC11, PDGFRA, PLEKHG5, SH3BP2, CREBBP, FREM2, GNPTG, PRRX2, EVC, COL7A1, LBR, MGP, SOX6, FLNB, ACP5, FLNA, HPGD, ZEB1, ADAMTS5, INPP5E, DACT1, IDH1, CLCN5, TCIRG1, MMP9, GNAS, HOXD10, EP300, CNTNAP1, NOS3, NPHP3, LEMD3, PRKAR1A, PAX9, WDR35, P3H1, WNT6, ECEL1, ALX4, AMPD3, FAH, BSCL2, GALNS, SETX, FUCA1, BLM, NPR2, ALPL, MYO10, FANCE, SMARCAL1, ACAN, MYH8, TREM2, SH3TC2, TFG, PAX1, HOXD12, CDON, SULF1, SLC12A6, WNT10A, TRIM32, COL1A1, AGA, TP63, SERPINH1, TMEM67, FANCG, ANO6, NTRK1, PLOD3, WDR19, POLR1C, COL4A3, CC2D2A, LRP5, XYLT2, ANO5, FOXE1, SHOX, ALX3, GNB4, FBN1, MANBA
Column: mmc1.xlsx-S5-Unnamed_27
Caption: Supplementary data 1

Genes (38): ANKRD11, GNPTAB, EXT2, MFN2, DHTKD1, MYH3, LTBP2, TCIRG1, GATA6, GRHL2, CD96, NOS3, SHOX, ANO5, IDH1, LMBR1, TBX15, FLNB, ALX4, MTMR2, FBN1, DCTN1, IFT56, ALPL, ETV4, PAPSS2, DISP1, PCNT, TBXAS1, OBSL1, RIN2, FLNA, SPRY4, ARSL, RUNX2, MSX1, COL9A3, TP63
Column: mmc1.xlsx-S5-Unnamed_28
Caption: Supplementary data 1

Genes (68): KIF7, TBX2, FANCA, HSPG2, PLEKHG5, BBS1, ORC6, SLC35A3, PRG4, FLNB, TCIRG1, CLCN7, SLC5A1, SEC24D, CREBBP, NSD1, PIGV, SLC26A2, ARSL, COL7A1, GLI1, ZBTB16, SBDS, DCTN1, FBLN1, CHSY1, FERMT3, ADAMTS20, OBSL1, BMPR1A, GNAS, DLX6, SOX9, IGF2, TCF7L1, FSTL1, HOXD13, ANKRD11, PAX3, MYH8, PDGFRB, CC2D2A, GALNS, COL9A3, SMARCA4, BBS10, COL4A3, GLI3, TBXAS1, COL1A1, PTCH1, SPRY4, TBX18, MYH3, NPHP3, CEP120, CHD7, EFTUD2, JAG2, BMP4, INPPL1, PALB2, GAN, CEP290, MYO10, FLNA, DHTKD1, ERBB3
Column: mmc1.xlsx-S5-Unnamed_29
Caption: Supplementary data 1

Genes (37): LTBP2, COL7A1, CHSY1, MYH8, FANCG, TBXAS1, WDR19, HSPG2, SBDS, TTC21B, FUZ, SEC24D, LAMA5, GUSB, JAG2, XYLT2, COL2A1, SALL1, HDAC4, SGSH, BMP4, FANCI, SLC34A3, GLI3, SBF1, CDH3, BBS4, CEP290, FLNB, GLI1, CLCN7, TBX1, IGF2, DKK1, COL1A1, CC2D2A, TCIRG1
Column: mmc1.xlsx-S5-Unnamed_30
Caption: Supplementary data 1

Genes (320): TBX2, NBN, MMACHC, GAD1, BRIP1, GRIP1, GDF6, FLNB, PRRX1, DDX59, EN1, FGFRL1, SOX2, SOST, FANCF, FANCB, CKAP2L, SALL1, SDCCAG8, NDUFB11, IFT57, PTCH1, RPGRIP1L, MEGF8, EDA, EP300, UQCC2, CTNNB1, TCTN1, CDK20, PUF60, ZBTB16, FLNA, FBN2, PROM1, MFRP, EDIL3, PROP1, HOXD12, LZTFL1, COL1A1, B9D1, BMP7, PKD1, TULP3, BMS1, DNAJC24, RAD51C, CFAP418, OTX2, SFRP2, GPC3, ROR2, DHCR7, TTC21B, IFT122, WNT7A, FGF8, FANCL, HAND2, HESX1, VPS25, DNAI1, SOX9, GLI1, FANCC, IFT27, ETV5, FGFR1, MEOX1, PDGFRA, DZIP1L, TFAP2B, PTH1R, SMARCAD1, NOG, EVC2, PCSK5, GLI3, INTU, TMEM237, MSTN, DNMT3B, BBIP1, RECQL4, BRAF, CTBP1, CDKN1C, RBM10, UBE2T, OTC, SKI, PIK3CA, BMP4, TGFBR1, PHF8, MKKS, PAX9, DHODH, IFT80, IFT54, SCLT1, LETM1, CEP290, LBR, PAX2, IFT140, TBX3, HOXD13, HCCS, ARL6, FREM2, EVC, IGF2, IGF2R, NSD1, NEK1, SUFU, GJA8, TTBK2, COLEC10, DKK1, SMG9, BBS2, LRP4, BCLAF1, RPL5, FANCA, SEMA3E, EIF3C, ALX4, GDF11, HS2ST1, PITX1, TGFBR2, NPHP3, CENPF, IFT25, BLM, CIBAR1, TWIST1, PDE6D, B9D2, KREMEN2, STRA6, PAX1, RBBP8, BBS9, BBS5, C2CD3, FANCD2, FGF4, WDPCP, CHD7, FUZ, MAP3K20, TBX1, QSOX1, IHH, SMOC1, AXIN2, RPS19, CDC45, FBLN1, FIGN, BBS4, ETV4, SALL4, ANKH, ALX1, TMEM67, IFT43, CCND2, CRABP2, KREMEN1, COX7B, BCOR, DYNC2I2, ARMC9, MECOM, GAS1, KIAA0586, CEP164, SC5D, MYOZ1, DPH1, EFNB1, IFT81, NSD2, DISP1, PALB2, UBE3B, PKDCC, BBS10, FRAS1, CPLANE2, DYNC2I1, ALX3, GDF5, TCTN2, GLI2, FGF10, SMO, PTCH2, PRRX2, CEP41, TMEM231, FREM1, P4HB, WNT10A, KIF3A, TBX22, LHX3, LHX4, PORCN, PCNT, HIVEP3, WDR19, FANCG, RPL38, TP63, INPP5E, CCDC28B, ACD, IFT56, CDCA7, GATA6, DLL3, POU1F1, EBP, TFAP2A, ZFP57, ABCA12, WDR35, COL2A1, GATA4, FANCI, RAB23, PTK7, LMBR1, NKX2-6, FANCM, SPRY4, CILK1, EVX2, BMPR1A, ZSWIM6, ARSL, CPAP, IQCE, DYNC2H1, MKS1, MSX2, TMEM138, HYLS1, DYRK1A, TTC8, CRB2, BMP2, MBTPS2, MBD4, IFT88, TBC1D32, TCTN3, RAB34, CSPP1, ACOX1, FGFR3, ZNF141, LRP6, MSX1, CEP120, EFTUD2, COG6, TRIM32, CD96, IFT172, PDZK1, CC2D2A, BBS1, BBS7, SETBP1, CPLANE1, OFD1, FANCE, PHOX2A, SIX6, DACH1, KIF7, CHN1, RPL11, GPC4, TMEM216, GLIS1, NKX2-5, GJA5, HSF2BP, CREBBP, RAI1, MIPOL1, CRABP1, CPLX1, CCP110, GLCE, PIK3R2, CANT1, MEOX2, TBX5, BRCA2, L3MBTL3, RPL24, ASCC2, FGFR2, BBS12, HOXA13, GREM1, GJA1, SHH, TMEM98, TMEM107
Column: mmc1.xlsx-S6-Table_S6_Characterization_of_human_and_mouse_polydactyly_associated_genes
Caption: Supplementary data 1

Genes (281): ADAMTS5, ACVR1, TBX18, C2CD3, PDE3A, SHH, SALL4, LRP4, ROR2, SERPINH1, DYNC2H1, FGD4, CHD7, CHRND, TREM2, PTK7, SETBP1, OBSL1, INPPL1, NOTCH2, FRAS1, FBN2, SOX6, RPGRIP1L, COLEC11, IDUA, ETV4, PRRX2, FANCI, FLNB, LTBP2, FSTL1, WDR19, SHOX, FGFR1, XYLT2, EVX2, ORC6, AARS1, PAX1, CDON, MASP1, TNNI2, GRHL2, MED12, ASPN, PRG4, FREM2, SH3BP2, ADAMTS20, EVC2, ARSL, BRCA2, KIF7, COMP, KIAA0586, PMP22, TFG, ACAN, PLEKHG5, BBS10, MTMR2, GNPTG, FURIN, PDGFRA, MYH8, PLOD2, DDR2, MYO10, BRIP1, CDH3, FANCD2, SLC34A3, IGF2, BSCL2, MMP9, TBX2, IDS, NIPBL, SFRP2, GNPTAB, RAD51C, BBS4, MECOM, RUNX2, WDPCP, NTRK1, COL9A3, NF1, EFTUD2, MFN2, CRIM1, TCIRG1, SMARCA4, FLNA, COL9A1, SULF1, GLI2, ANKH, GNB4, GLI1, EXT2, SETX, WNT1, KAT6B, BBS2, SEC24D, DACT1, TTC21B, PAX9, CEP290, FANCE, AMPD3, FIGN, DHCR7, DNASE1L2, FANCL, SLC26A2, SGSH, SLCO5A1, BBS1, LRP5, TRIM32, SOX9, EVC, CHST3, COL2A1, CC2D2A, NOG, ARL13B, MAN2B1, BMP1, POR, COL1A2, ALDH1A2, CLCN7, HOXD13, PAX8, SMARCAL1, ACP5, FANCM, JAG2, GLB1, LPIN2, GNPAT, IHH, COL4A3, ALX3, ERBB3, WDR35, FAM20C, CEP120, TM7SF2, PLK4, ASPH, LEMD3, TCF7L1, CLCN5, CYP26B1, PIGT, DLX6, PAX3, TBX1, NAGLU, GNAS, SH3TC2, AGA, HSPG2, IFT88, DLX5, FMN1, PCNT, MSX1, PLOD3, PALB2, MKS1, DCTN1, FUCA1, BBS5, WNT10A, LFNG, DISP1, ZEB1, SBF1, CUL7, MGP, LAMA5, GLI3, SPRY4, CSPP1, NPHP3, IFT56, TBX4, CHSY1, BMPR1B, PIGV, FERMT3, BMP4, ALPL, GPR161, CPAP, COL1A1, FBN1, WNT6, PRKAR1A, COL9A2, HOXD10, FGFR3, INPP5E, ANKRD11, EXT1, SALL1, LBR, ADAMTSL2, COL7A1, GORAB, NSD1, TBX6, ZBTB16, IGF2R, IDH1, P3H1, SLC12A6, ZMPSTE24, PTCH1, BHLHA9, NPR2, HDAC4, MYH3, SMOC1, DKK1, BBS9, GALNS, FOXE1, CREBBP, EP300, PDE4D, ROBO3, BMPR1A, FUCA2, ANO5, SLC35A3, POLR1C, TMEM67, DHTKD1, BLM, RIN2, ECEL1, TRPS1, OFD1, TBX15, RASGRP2, LRP6, FANCG, FBLN1, TBX3, MANBA, GATA6, GAN, FAH, FIG4, CASR, PAPSS2, PIEZO2, DHCR24, PDGFRB, FANCA, WNT7A, TP63, HOXD12, FUZ, CANT1, NOS3, LRSAM1, CNTNAP1, GUSB, B9D1, ALX4, GDF3, SBDS, FBXW4
Column: mmc1.xlsx-S9-Table_S9_The_detailed_information_of_hub_genes
Caption: Supplementary data 1

Genes (100): P3H1, TBX2, RUNX2, GALNS, GLI1, LRP5, COL7A1, FANCG, IFT56, BMPR1B, BBS2, ALPL, GATA6, MMP9, OFD1, NAGLU, GLB1, WNT10A, CUL7, PALB2, BMP4, BBS10, SERPINH1, FUCA2, CDON, ARL13B, IDS, RPGRIP1L, MSX1, PAX9, FANCA, WNT6, CC2D2A, TBX3, COL9A3, FANCI, FANCD2, FGFR1, FANCL, MANBA, SHH, BBS5, TMEM67, IFT88, IGF2R, CEP290, MKS1, BRIP1, COL4A3, BMP1, ADAMTS5, BBS1, PAX3, SGSH, GAN, AGA, COL1A1, RAD51C, JAG2, DISP1, FANCE, NOTCH2, CSPP1, ACAN, MAN2B1, BLM, SFRP2, PLOD3, ZBTB16, NPHP3, COL9A2, COL2A1, WDR19, SOX9, BRCA2, C2CD3, KIF7, PLOD2, WNT1, BMPR1A, FUCA1, FANCM, PTCH1, TTC21B, NOG, LRP6, BBS9, WDR35, DKK1, BBS4, PLK4, PCNT, LRSAM1, COL1A2, COL9A1, DLX5, B9D1, FBXW4, WNT7A, FGFR3
Column: mmc1.xlsx-S11-Table_S11_The_detailed_infromation_of_MCODE_subnetworks
Caption: Supplementary data 1

Paper: PMC8225516
